Paper: PMC8268212
Source: Rummagene, which extracts columns of genes from supplementary tables. Genes are given as human symbols even where the study used another organism, and not in the table's order.

Column: 12711_2021_651_MOESM2_ESM.xlsx-Table_S3-Gene
Caption: as well as breech wool cover and breech skin wrinkle scores for up to 7**2**  Additional file 2: Table S1. Inflation factor (lambda) for each trait. The inflation of observed chi-squared statistic due to population structure was checked. Table S2. Annotation of pleiotropic effects on individual traits for 178 putative causal variants identified from the multi-trait conditional GWAS. The annotation includes positions, functional classification, rs ID where available and signed significant t-values (|t| > 1.96) were provided for 178 variants across the 16 traits at two ages. Gene names and distances from the nearest genes are also provided if variants are located in or within 100 kb of the gene. Table S3. Annotation of 1510 sequence variants in strong LD with the 178 most significant variants from multi-trait conditional GWAS. The annotation includes the positions, rs ID where available, functional classification and P values of multi-trait \documentclass[12pt]{minimal} \usepackage{amsmath} \usepackage{wasysym} \usepackage{amsfonts} \usepackage{amssymb} \usepackage{amsbsy} \usepackage{mathrsfs} \usepackage{upgreek} \setlength{\oddsidemargin}{-69pt} \begin{document}$$\chi ^{2}$$\end{document}χ2 statistic. The names of the nearest genes are also provided if variants are located in or within 100 kb of the gene. Table S4. List of 453 published genes previously associated with fibre characteristics in mammals (“Published-Gene set”) used to identify sequence variants to be includes in BayesR and GBLUP analysis. Ensembl identification, name of genes and gene location (chromosome number, start and end position in bp)
Genes (142): HCRTR1, PPP1R26, PAPPA, LAP3, RBMS3, BARX2, DAGLA, DOCK8, TACR1, BCL2L12, PRKN, MOCOS, POGK, KIF1C, MOCS1, PCNA, FOXB1, LHX3, RABGAP1L, LANCL2, LCORL, ZNF789, LRRC72, PPP1R15B, CEP126, THNSL2, NAALADL1, MC2R, SCAF1, GNL2, LPP, SYNRG, RGL1, AMN1, NOSIP, PEF1, IL36G, TXNDC16, NEUROD6, FCGRT, ALX4, CPT1C, OR52N2, PREP, FLT3LG, CSMD2, EIF2S2, MMP16, FOXK1, FOXI3, SLC25A38, MYRFL, TSN, SLC60A1, IRF3, PHF14, ADM5, CNTNAP4, NAV3, MRPL49, RPL13A, C5, KAT2A, LRIG3, RAB19, SMAD1, ZKSCAN5, MED28, SLC22A15, PTGR3, BCL2L14, ELP1, ANKMY2, HACE1, CFAP58, NCAPG, EIF2AK2, MSR1, MX2, FAT2, TAFA2, IRF6, MPPED2, CABS1, MYLK3, ABCA10, KIF6, PDE4DIP, DAAM2, SOBP, EGFR, RALY, ZMIZ1, MC5R, DPF3, RASA2, EYA2, SERP1, TMEM244, TRIP4, ITSN1, RIMBP2, MLLT3, ESRP1, CENPM, KCNH1, RIMS2, KALRN, PIK3R1, PRKG2, UBE2E1, IER5L, PDE7A, RFX7, SFTPA1, TADA1, NNT, ZBTB7C, MAT1A, KAT6B, TRPC3, SLC39A11, FCHSD2, EBF4, FOCAD, CERS6, SLC6A1, PGPEP1L, SPARCL1, BCAS3, PPIP5K2, DYDC1, TMX3, MYRF, RAD54L2, DOP1A, FREM1, PRR12, DNAH11, DYDC2, PRKCE, PAPPA2

Column: 12711_2021_651_MOESM2_ESM.xlsx-Table_S4-Gene_name
Genes (443): STAT5B, KRT12, FHIT, MCAT, DEF6, NFKBIZ, FGF17, KRTAP3-2, SENP2, SOX2, TMEM79, IRF2BP2, IDUA, TAF4, VIPAS39, MLPH, APOE, KRT20, BTBD17, KRT13, IL1A, KL, FGF18, ASS1, TP63, KRT73, DSP, PTK2, BMPER, FGF1, KRT28, NDUFS4, KRT39, LDLR, MSTN, CNGB3, DSG1, SLC39A10, CLPS, COQ9, FGFR2, SLC7A9, PRSS8, SPINK1, ERCC3, DLK1, BCKDHA, FGFR1OP2, BMP2, ZMPSTE24, SPINK5, KRTAP5-4, EFEMP2, ANTXR1, MTHFR, IL7, HOXC13, OVOL2, FASLG, B4GALT1, FGFBP1, LPAR6, SOD1, ATF4, TSPAN14, HSD3B1, DCAF17, MAT1A, FA2H, TICRR, KRTAP1-3, KRT1, JAG1, FGF2, FREM2, IL6, KRT35, CRY2, KRT15, KRT84, RAB38, CLCN1, PDCD2, SLC3A1, PMEL, APC, BMP3, ILK, E4F1, NECTIN1, DSC3, FOXE1, LIPI, TRPM8, RBM28, EFNB2, MMP14, MPLKIP, EML1, TRH, TSHR, DVL2, GJA1, SHARPIN, ACHE, LTO1, FGF21, DIAPH1, HMGA2, NEK1, KRT10, RASAL2, ZDHHC21, KRT82, FGF11, CD320, JUP, ARSB, CRH, MAP3K13, ALX4, MEMO1, FGF5, SLU7, NLRP3, SUFU, ITPKB, HLF, STX17, EFEMP1, KRTAP1-1, MIB1, TPP2, KRT14, KRT36, WNT10A, DSG4, BMP7, CLDN1, KRTAP11-1, POLL, KRTAP27-1, TRPV3, TMPRSS13, EDN3, TYR, CDSN, FGF3, TMPRSS6, CBS, KRT16, PDX1, CNR2, SOX21, BMP6, INSIG2, FGF8, ADAM17, DYDC1, BMP4, DKK2, RIN2, SH2D4B, LYST, TEF, BMP2K, KRT83, POLR3F, SPTA1, ELOVL3, EPAS1, AHR, ZEB1, SCG5, AARS1, SLC5A7, FGF6, PRL, KRT7, GTF2H5, FGF20, IL31RA, ZBTB17, ITGB1, CD28, BTD, DEGS1, ITGB2, PSMB10, LBR, GATA3, LRP6, AP3B1, COL1A1, FGF19, VWF, OAT, PPARG, IL13, FRAS1, KRTCAP2, EGFR, PKP1, NAGS, RPE65, ERLIN2, FGF9, FGF12, BMPR1B, ACVR1B, FGFBP3, ITGA6, GTF2IRD1, EDAR, HTRA2, HELLS, TRPS1, KRT23, TPP1, AQP2, SLC27A4, TRAF6, UROS, RELB, PTGS2, SLC24A5, CAPN1, RUNX3, ORAI1, KRT8, CDK5RAP2, RAG2, EN1, KRTAP3-1, TFB1M, NGF, KRT40, CTC1, ATR, KRT80, MAP1B, KRT32, NHLRC1, CDH3, KRT75, SERPINH1, ZDHHC13, FGFR4, SMAD4, ACAN, SP110, BMP5, SPTBN1, MANBA, ACER1, HMBS, FGF22, SOAT1, TGFA, PRXL2A, FGF7, RHBDF2, TBX3, PRNP, GJB6, SLITRK5, CDK7, VPS33B, TAL1, IL15, BMP1, SOX9, DICER1, NHEJ1, SCARF1, PTHLH, MITF, CST6, BDNF, MAD2L1, TNF, MAML2, FOXN1, IRF2, VHL, DST, ABCB1, DYDC2, APCDD1, KRT85, KRT74, ACP2, KRT4, E2F2, JAK1, FECH, KIT, FGFR3, ACD, GNPTAB, KRTAP29-1, BRAF, GUSB, STK11, GDNF, LMNA, PKLR, KRTDAP, SFN, KRT78, STAT3, ITGA3, RYR1, KRTAP15-1, POU1F1, RORA, KRTAP24-1, RECQL4, FGF4, CLK3, KRT9, ARHGAP1, HCRTR2, SCD, THRA, MAP9, DLX3, EDARADD, CRY1, CUX1, TBK1, KRT77, PLCD1, WLS, KLF4, PPP1R13L, PRLR, LHX2, HDAC1, BMAL1, RSPO2, LPIN1, NSUN2, CCDC77, COL19A1, KRTAP6-1, BMPR1A, ASPRV1, GRHL1, FGF23, BMPR2, TGFBR1, ZSCAN21, GK5, SLC29A3, CYP26B1, FOXI3, ODC1, EIF2S2, CD109, NTMT1, ITGB6, KRTAP8-1, BMP10, FGF14, CHUK, BCAT2, COL7A1, NOTCH1, MPZL3, KRT5, DROSHA, RPGRIP1, VDR, CEP43, SOX18, ERCC2, EDIL3, CTSL, POLG, AGRN, HSF4, PLD4, WNT1, SLC45A2, TCHH, PTPN6, SPTLC2, BARX2, TRPV4, IL5, FGF10, KCNJ10, HEPHL1, MSX2, SHH, F12, DBP, SLC30A4, KRTAP16-1, SGSH, KRTCAP3, KRT26, KSR1, MC1R, KRT25, KRT3, BRCA1, ALK, VCP, ZFP36, COL17A1, HOXB8, GLI2, FOXC2, PTS, DSC1, LIPH, TWIST2, LAMA3, KRT72, KRTAP1-4, LRRK2, KRT17, CLOCK, EHBP1L1, ITPR3, PRKAG3, ST14, RBPJ, KRT71, SUPV3L1, KITLG, KRT24, PACSIN3, FOS, INHBA, RASSF9, CIDEA, LRIG1, KRT79, HR, CC2D2A
